Source: Rummagene, which extracts columns of genes from supplementary tables. Genes are given as human symbols even where the study used another organism, and not in the table's order.

Genes (5): BGLAP, COL1A1, GAPDH, IBSP, RUNX2
Column: jmb-34-2-415.nxml-Table_1-Gene

Paper: PMC10940753
